Paper: PMC11982104
Gene lists read by software from the paper's tables and supplementary files (Rummagene). Names were converted to human gene symbols, whatever the organism studied; row order is not kept.

Column: 12029_2025_1214_MOESM1_ESM.docx-2-
Genes (19): RPS28, RPS20, RPS24, RPS23, RPS15, RPS16, RPS13, RPS25, RPS18, PSMD1, RPS27, HTR1E, RPS21, RPS29, RPS5, RPS26, FAU, RPS17, RPS19
